Paper: PMC11871826
Source: Rummagene, which extracts columns of genes from supplementary tables. Genes are given as human symbols even where the study used another organism, and not in the table's order.

Column: 13256_2025_5096_MOESM3_ESM.docx-0-ABCB1_MDR1
Genes (41): ADGRB3, ADH1B, AIP, AKT1, AKT2, AKT3, ALDH2, ALK, AMER1, APC, AR, ARAF, ARID1A, ARID1B, ARID2, ARID5B, ASCL4, ASXL1, ATF1, ATIC, ATM, ATR, ATRX, AURKA, AURKB, AXIN2, AXL, B2M, BAD, BAK1, BAP1, BARD1, BAX, BCL2, BCR, BIRC3, BLM, BMPR1A, BRAF, BRCA1, BRCA2

Column: 13256_2025_5096_MOESM3_ESM.docx-0-BRD4
Genes (41): BRIP1, BTG2, BTK, BUB1B, CASP8, CBL, CBLB, CCND1, CCNE1, CD74, CDA, CDC73, CDH1, CDK10, CDK12, CDK4, CDK6, CDK8, CDKN1A, CDKN1B, CDKN1C, CDKN2A, CDKN2B, CDKN2C, CEBPA, CEP57, CHD4, CHD8, CHEK1, CHEK2, CREBBP, CRKL, CSF1R, CTCF, CTLA4, CTNNB1, CUL3, CUX1, CXCR4, CYLD, CYP19A1

Column: 13256_2025_5096_MOESM3_ESM.docx-0-CYP2A13
Genes (41): CYP2A6, CYP2A7, CYP2B6, CYP2C19, CYP2C9, CYP2D6, CYP3A4, CYP3A5, CYSLTR2, DAXX, DDR2, DENND1A, DHFR, DICER1, DLL3, DNMT3A, DOT1L, DPYD, DUSP2, EGFR, EIF1AX, EP300, EPAS1, EPCAM, EPHA2, EPHA3, EPHA5, ERBB3, ERBB4, ERBIN, ERCC1, ERCC2, ERCC3, ERCC4, ERCC5, ESR1, ETV1, ETV4, ETV5, ETV6, EWSR1

Column: 13256_2025_5096_MOESM3_ESM.docx-0-EXT1
Genes (42): EXT2, EZH2, EZR, FANCA, FANCC, FANCD2, FANCE, FANCF, FANCG, FANCI, FANCL, FANCM, FAT1, FBXW7, FGF19, FGFR1, FGFR2, FGFR3, FGFR4, FH, FLCN, FLT3, FLT4, FOXA1, FOXL2, FOXP1, FRG1, GATA1, GATA2, GATA3, GATA4, GATA6, GNA11, GNAQ, GNAS, GRIN2A, GRM3, GRM8, GSTM1, GSTM4, GSTP1, GSTT1

Column: 13256_2025_5096_MOESM3_ESM.docx-0-HDAC2
Genes (40): HDAC9, HGF, HLA-A, HNF1A, HNF1B, HRAS, IDH1, IDH2, IFNA6, IFNB1, IFNE, IFNG, IFNGR1, IFNGR2, IGF1R, IGF2, IKBKE, IKZF1, IL7R, INPP4B, IRF2, JAK1, JAK2, JAK3, JARID2, JUN, KDM5A, KEAP1, KIF1B, KIT, KITLG, KLLN, KMT2B, KMT2C, KRAS, LHCGR, LMO1, LRP1B, LYN, LZTR1

Column: 13256_2025_5096_MOESM3_ESM.docx-0-MAP2K1_MEK1
Genes (42): AFDN, MAP2K4, MAP3K1, MAP3K4, MAX, MCL1, MDM2, MDM4, MECOM, MED12, MEF2B, MEN1, MET, MGMT, MITF, MLH1, MLH3, MLLT1, MLLT3, MPL, MRE11, MSH2, MSH6, MTHFR, MTOR, MUTYH, MYC, MYCL, MYCN, MYD88, MYH9, NAT1, NBN, NCOR1, NF1, NF2, NFE2L2, NFKBIA, NKX2-1, NOTCH1, NOTCH2, NOTCH3

Column: 13256_2025_5096_MOESM3_ESM.docx-0-NPM1
Genes (41): NQO1, NRAS, NRG1, NSD1, NTRK1, NTRK2, NTRK3, NUTM1, PAK3, PALB2, PALLD, PARP1, PARP2, PAX5, PBRM1, PDE11A, PDGFRA, PDGFRB, PDK1, PGR, PHOX2B, PIK3C3, PIK3CA, PIK3CD, PIK3R1, PIK3R2, PKHD1, PLAG1, PLCB4, PLK1, PMS1, PMS2, POLD1, POLD3, POLE, POLH, POT1, PPARD, PPP2R1A, PRDM1, PRKN

Column: 13256_2025_5096_MOESM3_ESM.docx-0-PREX2
Genes (43): PRF1, PRKACA, PRKAR1A, PRKCI, PRKDC, PRSS1, PRSS3, PTCH1, PTEN, PTK2, PTPN11, PTPN13, QKI, RAC1, RAC3, RAD50, RAD51, RAD51B, RAD51C, RAD51D, RAD54L, RAF1, RARA, RARG, RASGEF1A, RB1, RECQL4, RELN, RET, RHOA, RICTOR, RNF43, ROS1, RPTOR, RRM1, RUNX1, RUNX1T1, SBDS, SDC4, SDHA, SDHB, SDHC, SDHD

Column: 13256_2025_5096_MOESM3_ESM.docx-0-SEPT9
Genes (42): SETBP1, SETD2, SF3B1, SGK1, SKP2, SLC34A2, SLC3A2, SMAD2, SMAD3, SMAD4, SMAD7, SMARCA4, SMARCB1, SMO, SOCS1, SOS1, SOX2, SPOP, SPRED1, SPRY4, SRC, SRSF2, SRY, STAG2, STAT3, STK11, STMN1, SUFU, TACC3, TAP1, TAP2, TEK, TEKT4, TERT, TET2, TGFBR2, THADA, TMEM127, TMPRSS2, TNFAIP3, TNFRSF11A, TNFRSF14

Column: 13256_2025_5096_MOESM3_ESM.docx-0-TNFRSF19
Genes (40): CCN6, EML4, FOXO1, GREB1, GREM1, HOXB13, MC1R, MTAP, MYBL1, NTHL1, PPM1D, PPP2R2A, RHBDF2, TNFSF11, TOP1, TOP2A, TP53, TP63, TPMT, TSC1, TSC2, TSHR, TTF1, TUBB3, TYMS, U2AF1, UGT1A1, VAMP2, VEGFA, VHL, WAS, WRN, WT1, XPA, XPC, XRCC1, XRCC2, YAP1, ZNF217, ZNF703

Column: 13256_2025_5096_MOESM3_ESM.docx-1-ACSL3
Genes (11): ACVR2A, AHRR, AKAP13, AKT3, ALK, ARHGAP26, ATG7, ATP1B1, BAG4, BAIAP2L1, BRAF

Column: 13256_2025_5096_MOESM3_ESM.docx-1-BRCA1
Genes (10): BRCA2, BRD3, BRD4, CATSPERZ, CCDC186, CCDC6, CD74, CDH11, COL1A2, COL6A3

Column: 13256_2025_5096_MOESM3_ESM.docx-1-CRTC1
Genes (11): CTNNB1, DNAJB1, EGFR, EIF3E, ELK4, EML4, ERBB2, ERBB4, ERG, ESR1, ESRRA

Column: 13256_2025_5096_MOESM3_ESM.docx-1-ETV5
Genes (11): ETV6, EZR, FGFR1, FGFR2, FGFR3, FN1, GLI1, GOPC, HMGA2, KIAA1549, KIF5B

Column: 13256_2025_5096_MOESM3_ESM.docx-1-KLC1
Genes (11): KLK2, LMNA, LPP, MAML2, MET, MKRN1, MYB, MYBL1, NCOA4, NFIB, NPM1

Column: 13256_2025_5096_MOESM3_ESM.docx-1-NRG1
Genes (11): NRG2, NTRK1, NTRK2, NTRK3, NUTM1, PAX8, PGR, PIK3CA, PPARG, PRCC, PRKACA

Column: 13256_2025_5096_MOESM3_ESM.docx-1-PTPRK
Genes (11): QKI, RAD51, RAD51B, RAF1, RELA, RET, ROS1, RSPO2, RSPO3, SDC4, SEPTIN14

Column: 13256_2025_5096_MOESM3_ESM.docx-1-SLC34A2
Genes (11): SLC3A2, SLC45A3, SND1, SQSTM1, STRN, TACC1, TACC2, TACC3, TCF7L2, TEC, TFEB

Column: 13256_2025_5096_MOESM3_ESM.docx-1-TFG
Genes (11): ASPSCR1, CLTC, NONO, SFPQ, TFE3, THBS1, THRAP3, TMPRSS2, TPM3, VTI1A, YAP1

Column: 13256_2025_5096_MOESM3_ESM.docx-1-MALAT1
Genes (8): ATF1, CIC, ETV1, ETV4, EWSR1, PLAG1, POU5F1, YY1

Column: 13256_2025_5096_MOESM4_ESM.docx-0-Abbreviation
Genes (9): BRAF, KRT7, MAML2, MET, NTRK1, NTRK3, NUTM1, PAX8, TG
